Paper: PMC12567786
Gene lists read by software from the paper's tables and supplementary files (Rummagene). Names were converted to human gene symbols, whatever the organism studied; row order is not kept.

Column: viruses-17-01331.nxml-Table_1-Gene
Genes (9): CACNB4, ELK4, GAPDH, HSPA1A, HSPA1B, JUN, MEF2C, PLA2G4A, PLA2G4B
